Paper: PMC12270155
Source: Rummagene, which extracts columns of genes from supplementary tables. Genes are given as human symbols even where the study used another organism, and not in the table's order.

Column: pone.0328455.s002.xlsx-Fig3C_Fig3E_Fig3F-mother
Genes (11): BBS9 C3 C6 C9 KRT1 KRT10 KRT15 KRT16 KRT4 KRT7 SUPT20H
